Gene lists read by software from the paper's tables and supplementary files (Rummagene). Names were converted to human gene symbols, whatever the organism studied; row order is not kept.

Genes (21): ANPEP CD14 CD24 CD44 CD63 CD81 CD82 CD9 CEACAM8 CTLA4 GYPA ITGA2B ITGB1 ITGB3 MRC1 MUC1 PECAM1 SELP SEMA4D TFRC THY1
Column: JEV2-14-e70039.nxml-TABLE_2-Marker; JEV2-14-e70039-s002.pdf-2-Unnamed_0

Genes (17): CD14 CD2 CD24 CD4 CD40 CD44 CD63 CD69 CD81 CD8A CD9 GP9 ITGB1 MCAM PECAM1 PTPRC SELP
Column: JEV2-14-e70039.nxml-TABLE_3-Marker

Genes (16): ANPEP CD14 CD24 CD63 CD81 CD9 CEACAM8 CTLA4 GYPA ITGA2B MRC1 MUC1 SELP SEMA4D TFRC THY1
Column: JEV2-14-e70039-s002.pdf-0-Unnamed_0

Genes (7): CD14 CD44 CEACAM8 GYPA ITGB1 PECAM1 THY1
Column: JEV2-14-e70039-s002.pdf-3-Fluorophore_4

Genes (9): CD82 CEACAM8 CTLA4 ITGB1 PECAM1 SELP SEMA4D TFRC THY1
Column: JEV2-14-e70039-s002.pdf-7-Unnamed_0

Genes (8): CD14 CD2 CD4 CD44 CD8A GYPA MRC1 OCA2
Column: JEV2-14-e70039-s002.pdf-8-Unnamed_0

Genes (9): CD24 CD40 CD63 CD81 CD9 GP9 MCAM OCA2 SELP
Column: JEV2-14-e70039-s002.pdf-9-Unnamed_0

Genes (6): CD14 CD69 ITGB1 OCA2 PECAM1 PTPRC
Column: JEV2-14-e70039-s002.pdf-10-Unnamed_0

Genes (16): CD14 CD2 CD24 CD4 CD40 CD44 CD63 CD69 CD81 CD9 GP9 ITGB1 MCAM PECAM1 PTPRC SELP
Column: JEV2-14-e70039-s002.pdf-15-Unnamed_0

Paper: PMC11746918
